Paper: PMC11282636
Gene lists read by software from the paper's tables and supplementary files (Rummagene). Names were converted to human gene symbols, whatever the organism studied; row order is not kept.

Column: 12917_2024_Article_4187.nxml-Table_7-Unnamed_0; 12917_2024_Article_4187.nxml-Table_8-Unnamed_0
Genes (5): BAG6, C6orf47, CLIC1, GPANK1, PRB3
